Paper: PMC8826443
Gene lists read by software from the paper's tables and supplementary files (Rummagene). Names were converted to human gene symbols, whatever the organism studied; row order is not kept.

Column: Table_2.xlsx-A-Driver-Symbol
Caption: total of 176 FRGs were identified. The details of these genes are documented in **Supplementary Table 2**  The details of all of the ferroptosis-related genes  Click here for additional data file
Genes (61): ABCC1, ACSF2, ACSL4, ACVR1B, ALOX12, ALOX12B, ALOX15, ALOX15B, ALOX5, ALOXE3, ANO6, ATF3, ATG5, ATG7, ATM, ATP5MC3, BAP1, BECN1, CARS1, CDKN2A, CDO1, CHAC1, CS, DPP4, EGFR, EGLN2, ELAVL1, EMC2, G6PD, GOT1, HMGB1, HMOX1, IDH1, IFNG, IREB2, KEAP1, LONP1, MAPK1, MAPK3, MIOX, MTDH, MYB, NCOA4, NOX4, PANX1, PEBP1, PGD, PHKG2, PRKAA1, PRKAA2, RPL8, SAT1, SLC1A5, SOCS1, TF, TGFBR1, TNFAIP3, TP53, VDAC2, YY1AP1, ZEB1

Column: Table_2.xlsx-A-Driver-HGNC_ID
Caption: total of 176 FRGs were identified. The details of these genes are documented in **Supplementary Table 2**  The details of all of the ferroptosis-related genes  Click here for additional data file
Genes (62): ABCC1, ACSF2, ACSL4, ACVR1B, ALOX12, ALOX12B, ALOX15, ALOX15B, ALOX5, ALOXE3, ANO6, ATF3, ATG5, ATG7, ATM, ATP5MC3, BAP1, BECN1, CARS1, CDKN2A, CDO1, CHAC1, CS, DPP4, EGFR, EGLN2, ELAVL1, EMC2, G6PD, GOT1, HMGB1, HMOX1, IDH1, IFNG, IREB2, KEAP1, LONP1, MAPK1, MAPK3, MIOX, MTDH, MYB, NCOA4, NOX4, PANX1, PEBP1, PGD, PHKG2, PRKAA1, PRKAA2, RPL8, SAT1, SLC1A5, SOCS1, TAFAZZIN, TF, TGFBR1, TNFAIP3, TP53, VDAC2, YY1AP1, ZEB1

Column: Table_2.xlsx-C-Suppressor-Symbol; Table_2.xlsx-C-Suppressor-HGNC_ID
Caption: total of 176 FRGs were identified. The details of these genes are documented in **Supplementary Table 2**  The details of all of the ferroptosis-related genes  Click here for additional data file
Genes (53): ACSL3, AIFM2, AKR1C1, AKR1C2, AKR1C3, ATF4, BMAL1, BRD4, CA9, CAV1, CBS, CD44, CDKN1A, CHMP5, CHMP6, CISD1, CISD2, FADS2, FH, FTH1, GCH1, GPX4, HELLS, HIF1A, HMOX1, HSF1, HSPA5, HSPB1, ISCU, LAMP2, MT1G, MUC1, NF2, NFE2L2, NFS1, NQO1, OTUB1, PML, PRDX6, PROM2, RB1, SCD, SESN2, SLC40A1, SLC7A11, SQSTM1, SRC, STAT3, TMBIM4, TP53, TP63, VDAC2, ZFP36

Column: Table_4.xlsx-network-filter_ferro_gene_expr
Caption: connected with 7 FRLs, and the details of the coexpression network are shown in **Supplementary Table 4**  The list of genes involoved in the coexpression network  Click here for additional data file
Genes (17): ALOX12, ALOX15B, ATM, BMAL1, CAV1, CDO1, EGLN2, HELLS, IREB2, MIOX, NOX4, PHKG2, PRKAA1, PRKAA2, RB1, TGFBR1, ZEB1

Column: Table_3.xlsx-COR-filter_ferro_gene_expr
Caption: FRGs is shown in Figure 2C (the list of these lncRNAs is shown in **Supplementary Table 3**)  The table of differentially expressed lncRNAs and ferroptosis-related lncRNAs  Click here for additional data file
Genes (82): ACSF2, ACSL3, ACSL4, ACVR1B, AKR1C1, AKR1C2, AKR1C3, ALOX12, ALOX15B, ALOX5, ANO6, ATF3, ATG5, ATG7, ATM, ATP5MC3, BAP1, BECN1, BMAL1, BRD4, CAV1, CDKN2A, CDO1, CHMP5, CHMP6, CISD2, DPP4, EGFR, EGLN2, EMC2, FH, G6PD, GCH1, GOT1, GPX4, HELLS, HIF1A, HMGB1, HMOX1, HSF1, HSPB1, IFNG, IREB2, ISCU, KEAP1, LAMP2, LONP1, MAPK1, MAPK3, MIOX, MT1G, MTDH, MUC1, MYB, NCOA4, NF2, NFE2L2, NFS1, NOX4, NQO1, OTUB1, PANX1, PGD, PHKG2, PML, PRDX6, PRKAA1, PRKAA2, PTGS2, RB1, RPL8, SLC1A5, SLC7A11, SOCS1, SRC, STAT3, TGFBR1, TMBIM4, TNFAIP3, YY1AP1, ZEB1, ZFP36
